Paper: PMC5470264
Source: Rummagene, which extracts columns of genes from supplementary tables. Genes are given as human symbols even where the study used another organism, and not in the table's order.

Column: 12864_2017_Article_3834.nxml--Gene
Caption: database Genepaint (http://www.genepaint.org/) to examine their expression pattern in the cerebellum (summarized in Table **4**)  Cerebellar expression patterns of genes with most significant switching events at E14.5 from the in situ database, GenepaintDLG3SLC12A5PDE4DIQSEC1CNTNAP2CNPY1MAPK8IP1DLGAP4ANK3CACNB4ANP32aTMX3APBB3PRMT8EDNRBSEMA4GFBLN5ZRANB1ZBTB38IBTKGPC6HSPH1ZFP451GRAMD1B
Genes (22): ANK3, APBB3, CACNB4, CNPY1, CNTNAP2, DLG3, DLGAP4, EDNRB, FBLN5, GPC6, GRAMD1B, HSPH1, IBTK, IQSEC1, MAPK8IP1, PDE4D, PRMT8, SEMA4G, SLC12A5, TMX3, ZBTB38, ZRANB1
